Paper: PMC12701365
Gene lists read by software from the paper's tables and supplementary files (Rummagene). Names were converted to human gene symbols, whatever the organism studied; row order is not kept.

Column: ALZ-21-e71006-s002.docx-4-Gene
Genes (87): ABCA1, ABCA7, ABI3, ACE, ADAM10, ADAM17, ADAMTS1, ADAMTS20, ADAMTS4, AGRN, ALPK2, ANK3, ANKH, APOE, APP, BIN1, BLNK, CASS4, CD2AP, CD33, CELF1, CLNK, CLU, CNTNAP2, COX7C, CR1, CTSB, CTSH, DOC2A, ECHDC3, EPHA1, FERMT2, FOXF1, GRN, HAVCR2, HESX1, HLA-DRB1, HS3ST5, ICA1, IDUA, IGH, INPP5D, IQCK, JAZF1, KAT8, KLF16, LILRB2, MAF, MEF2C, MME, MS4A2, MS4A6A, MYO15A, NCK2, NDUFAF6, NME8, NTN5, NYAP1, PICALM, PLEKHA1, PRDM7, PRKD3, PTK2B, RASGEF1C, RBCK1, RHOH, RIN3, SCIMP, SEC61G, SHARPIN, SIGLEC11, SLC24A4, SLC2A4RG, SNX1, SORL1, SORT1, SPI1, SPPL2A, TMEM106B, TNIP1, TPCN1, TREM2, TSPAN14, UMAD1, WDR12, WDR81, ZCWPW1
